Paper: PMC11550826
Source: Rummagene, which extracts columns of genes from supplementary tables. Genes are given as human symbols even where the study used another organism, and not in the table's order.

Column: 41598_2024_78465_MOESM1_ESM.pdf-0-Unnamed_1; 41598_2024_78465_MOESM1_ESM.pdf-0-Human_Ensembl
Genes (31): ARK2C ARL4C BBC3 BCL11A BMF C20orf96 CDH10 COTL1 CUX1 DCAF12 GBX2 GFRA2 HNRNPK IPMK JARID2 KLHL8 MKRN1 MLLT3 NPTXR RPL14 RPL27 RPL30 RPL37A RPS21 RRM1 RSL1D1 SDC3 STK32A TGIF2 TUBB2A ZNF586

Column: 41598_2024_78465_MOESM1_ESM.pdf-1-ZNF480; 41598_2024_78465_MOESM1_ESM.pdf-1-ENSG00000198464
Genes (32): AGRN AMBRA1 APC APC2 BRD4 CCT3 EEF1B2 EPHB2 GFER GRWD1 HNRNPA1 HNRNPR KRT18 MLLT11 MYD88 PIAS4 PKLR PTPN9 RPL26 RPS13 RPS20 STAG1 TRH UBE2I ZNF134 ZNF154 ZNF304 ZNF454 ZNF548 ZNF549 ZNF772 ZNF793
